Source: Rummagene, which extracts columns of genes from supplementary tables. Genes are given as human symbols even where the study used another organism, and not in the table's order.

Genes (31): ACCS, AFMID, CCL2, CCL4L1, CD9, CTSG, DNAJB1, EMP1, ERAP2, FOLR3, GSDME, GSTM2, HES4, HLA-DQB1, HLA-DRB1, HLA-DRB5, HSPA1A, HSPA1B, IFITM3, LILRA3, LMNA, MSLN, PLAAT3, PROK2, RGS1, RPS23, S100P, SIRAL2, SPATA20, THBS1, UTS2
Column: v1.xml-Table_2-Unnamed_0

Genes (43): ANKDD1A, CD79A, CRIP2, EGR1, EGR2, ERAP2, FCGBP, GADD45G, GSTM1, GSTM2, H2AC18, H2BC5, HBA1, HBA2, HBB, HES4, HLA-DRB1, HLA-DRB5, HSPA1A, HSPA1B, HSPA6, IER3, IFITM3, IFNG, IGLL1, IPO8, LPAR6, LYZ, MIX23, MYOM2, PI16, PMAIP1, PPFIBP2, RASD1, RHOB, ROBO3, RPS23, RPS26, SERPINB6, SIRAL2, SPATA20, TNF, UTS2
Column: v1.xml-Table_3-Unnamed_0

Paper: PMC5992048
